Paper: PMC9053829
Source: Rummagene, which extracts columns of genes from supplementary tables. Genes are given as human symbols even where the study used another organism, and not in the table's order.

Column: Table_3.XLSX-Sheet1-gene
Caption: internal reference. The primer sequences of GAPDH and the eight genes are listed in **Supplementary Table 3**  Click here for additional data file
Genes (8): CCL25, CCL8, EMP3, IFNGR2, IL15, NLRP6, RTP4, TLR1

Column: Table_2.XLSX-infgene-inflammation_genes
Caption: time and survival state. The clinical characteristics of the 458 patients are displayed in **Supplementary Table 2**  Click here for additional data file
Genes (555): ABCA1, ABCD1, ABCD2, ABI1, ACVR1, ACVR1B, ACVR2A, ADAM8, ADCY1, ADCY2, ADCY3, ADCY4, ADCY5, ADCY6, ADCY7, ADCY8, ADCY9, ADCYAP1, ADGRE1, ADM, ADORA1, ADORA2B, ADRM1, AHCY, AHR, AHSG, AKT1, AKT2, AKT3, ALOX5, ANO6, APCS, APLNR, APOD, APOL2, APPL1, APPL2, AQP9, ARRB1, ARRB2, ASH1L, ASS1, ATP2A2, ATP2B1, ATP2C1, AXL, B4GALT1, BAP1, BCAR1, BDKRB1, BEST1, BRAF, BST2, BTG2, BTK, C2CD4A, C2CD4B, C3, C3AR1, C5AR1, CALCRL, CCL1, CCL11, CCL13, CCL14, CCL15, CCL16, CCL17, CCL18, CCL19, CCL2, CCL20, CCL21, CCL22, CCL23, CCL24, CCL25, CCL26, CCL27, CCL28, CCL3, CCL3L1, CCL3L3, CCL4, CCL4L2, CCL5, CCL7, CCL8, CCR1, CCR10, CCR2, CCR3, CCR4, CCR5, CCR6, CCR7, CCR8, CCR9, CCRL2, CD14, CD163, CD28, CD4, CD40, CD48, CD55, CD6, CD68, CD69, CD70, CD81, CD82, CDC42, CDKN1A, CEBPB, CHID1, CHST2, CHUK, CLEC5A, CLEC7A, CMKLR1, CNR1, CREB3L3, CRK, CRKL, CRP, CSF1, CSF2, CSF3, CSF3R, CSK, CTNNBIP1, CUEDC2, CX3CL1, CX3CR1, CXCL1, CXCL10, CXCL11, CXCL12, CXCL13, CXCL14, CXCL16, CXCL2, CXCL3, CXCL5, CXCL6, CXCL8, CXCL9, CXCR1, CXCR2, CXCR3, CXCR4, CXCR5, CXCR6, CYBB, CYSLTR1, DCBLD2, DNASE1, DNASE1L3, DOCK2, EBI3, EDN1, EDNRB, EIF2AK1, EIF2AK2, ELANE, ELMO1, EMP3, EPO, EREG, EXT1, F12, F2, F3, F8, FCGR2B, FFAR2, FFAR3, FGR, FN1, FOXO3, FOXP3, FPR1, FUT7, FZD5, GABBR1, GATA3, GBP5, GCH1, GJA1, GNA15, GNAI1, GNAI2, GNAI3, GNB1, GNB2, GNB3, GNB4, GNB5, GNG10, GNG11, GNG12, GNG13, GNG2, GNG3, GNG4, GNG5, GNG7, GNG8, GNGT1, GNGT2, GP1BA, GPC3, GPR132, GPR17, GPR183, GPSM3, GPX1, GRB2, GRK1, GRK2, GRK3, GRK4, GRK5, GRK6, GRK7, GSK3A, GSK3B, GSTP1, HAMP, HAS2, HBEGF, HCK, HFE, HIF1A, HLA-DRA, HLA-DRB1, HLA-DRB3, HLA-DRB4, HLA-DRB5, HLA-E, HMGB1, HMGB2, HP, HPN, HPR, HRAS, HRH1, ICAM1, ICAM4, ICOSLG, IDO1, IFITM1, IFNA1, IFNAR1, IFNB1, IFNG, IFNGR2, IKBKB, IKBKG, IL10, IL10RA, IL11, IL12B, IL13, IL15, IL15RA, IL17A, IL17B, IL17D, IL17F, IL17RC, IL18, IL18R1, IL18RAP, IL1A, IL1B, IL1R1, IL1R2, IL1RN, IL2, IL20RB, IL22, IL25, IL2RA, IL2RB, IL3, IL31RA, IL36A, IL36B, IL36G, IL36RN, IL37, IL38, IL4, IL4R, IL5, IL5RA, IL6, IL6R, IL6ST, IL7, IL7R, INHBA, INS, IRAK2, IRF1, IRF7, ITGA5, ITGB3, ITGB8, ITIH4, ITK, JAK2, JAK3, KARS1, KCNA3, KCNJ2, KCNMB2, KDM6B, KIF1B, KLF6, KLKB1, KPNA6, KRAS, LAMP3, LBP, LCK, LCP2, LDLR, LEP, LIF, LILRB4, LPAR1, LTA, LY6E, LYN, MACIR, MAP2K1, MAPK1, MAPK14, MAPK3, MARCO, MBL2, MEFV, MEP1A, MET, MMP14, MRGPRX1, MSR1, MXD1, MYC, MYD88, MYLK3, NAMPT, NCF1, NDP, NFKB1, NFKBIA, NFKBIB, NLRC3, NLRP3, NLRP6, NLRP7, NMI, NMUR1, NOD2, NOS2, NOTCH1, NOTCH2, NPFF, NPFFR2, NPY5R, NRAS, NUPR1, OGG1, OLR1, OPRK1, OPRM1, ORM1, ORM2, OSM, OSMR, P2RX4, P2RX7, P2RY2, PAK1, PARD3, PARK7, PCDH7, PDCD4, PDE4B, PDGFA, PDPN, PER1, PF4, PF4V1, PIK3CA, PIK3CB, PIK3CD, PIK3CG, PIK3R1, PIK3R2, PIK3R3, PIK3R5, PLA2G2D, PLA2G3, PLAUR, PLCB1, PLCB2, PLCB3, PLCB4, PLD3, PLD4, PLSCR1, PNMA1, PPARA, PPARG, PPBP, PRCP, PREX1, PRKACA, PRKACB, PRKACG, PRKCB, PRKCD, PRKCZ, PRKX, PROK2, PSEN1, PSMA1, PSMB4, PTAFR, PTGER2, PTGER3, PTGER4, PTGES, PTGIR, PTGS2, PTK2, PTK2B, PTPRE, PVR, PXN, PYCARD, RAC1, RAC2, RAF1, RAP1A, RAP1B, RASGRP1, RASGRP2, RBPJ, REG3A, REG3G, RELA, RGS1, RGS16, RHBDD3, RHOA, RHOG, RIPK2, RNF144B, ROCK1, ROCK2, ROS1, RTP4, S100A8, S100A9, SAA1, SAA2, SAA4, SCARF1, SCN1B, SELE, SELENOS, SELL, SEMA4D, SERPINA1, SERPINA3, SERPINC1, SERPINE1, SERPINF2, SGMS2, SHC1, SHC2, SHC3, SHC4, SIGIRR, SIRPA, SLAMF1, SLC11A2, SLC1A2, SLC28A2, SLC31A1, SLC31A2, SLC4A4, SLC7A1, SLC7A2, SOS1, SOS2, SPHK1, SRI, STAB1, STAT1, STAT2, STAT3, STAT5B, TAC1, TACR1, TACR3, TAPBP, TFR2, TGFB1, TGFB2, TGFB3, THBS1, TIAM1, TIAM2, TICAM1, TIMP1, TLR1, TLR2, TLR3, TLR4, TLR6, TNF, TNFAIP3, TNFAIP6, TNFRSF11A, TNFRSF1B, TNFRSF9, TNFSF10, TNFSF11, TNFSF15, TNFSF4, TNFSF9, TPBG, TREM1, TREX1, UGT1A1, UNC13D, VAV1, VAV2, VAV3, VCAM1, VIP, VNN1, WAS, WASL, XCL1, XCL2, XCR1, ZC3H12A, ZP3

Column: Table_2.XLSX-infgene-pyroptosis_genes
Caption: time and survival state. The clinical characteristics of the 458 patients are displayed in **Supplementary Table 2**  Click here for additional data file
Genes (40): AIM2, APIP, BAK1, BAX, CASP1, CASP3, CASP4, CASP5, CASP8, CHMP2A, CHMP2B, CHMP3, CHMP4A, CHMP4B, CHMP4C, CHMP6, CHMP7, CYCS, DHX9, ELANE, GSDMA, GSDMB, GSDMC, GSDMD, GSDME, GZMA, GZMB, HMGB1, IL18, IL1A, IL1B, IRF1, IRF2, NAIP, NLRC4, NLRP1, NLRP9, TP53, TP63, ZBP1
